Paper: PMC4357405
Gene lists read by software from the paper's tables and supplementary files (Rummagene). Names were converted to human gene symbols, whatever the organism studied; row order is not kept.

Column: jptm-49-1-13.nxml--Gene_s
Caption: to as the four “mountains” are the most commonly mutated genes in pancreatic cancer (**Table 1**)  Frequently altered genes in pancreatic neoplasmsKRASP16/CDKN2ATP53SMAD4/DPC4RNF43GNASPIK3CAVHLCTNNB1MEN1DAXX/ATRXmTOR pathwayN umerous genes with nonsynonymous point mutationsRAF rearrangementsAPC11p loss (gene unknown)
Genes (9): APC CTNNB1 GNAS KRAS MEN1 PIK3CA RNF43 TP53 VHL
